Paper: PMC6413582
Source: Rummagene, which extracts columns of genes from supplementary tables. Genes are given as human symbols even where the study used another organism, and not in the table's order.

Column: mmc1.docx-0-Gene
Caption: Supplementary material
Genes (9): ABCB1, ABCC1, ABCG2, ACACA, FASN, FFAR4, GAPDH, SREBF1, SREBF2
